Paper: PMC3560119
Gene lists read by software from the paper's tables and supplementary files (Rummagene). Names were converted to human gene symbols, whatever the organism studied; row order is not kept.

Column: 1472-6947-12-136.nxml--GeneID
Caption: that exhibit the most differential expression pattern over the follow-up. These retained genes (Table **11**)  List of mostly differentially expressed genes over the follow-up periodHMCN1RGMATSC1AK023526NOTCH2STX6THC2447689THC2344152LEPRE1
Genes (6): RGMA STX6 TSC1 P3H1 HMCN1 NOTCH2
